Paper: PMC12382292
Gene lists read by software from the paper's tables and supplementary files (Rummagene). Names were converted to human gene symbols, whatever the organism studied; row order is not kept.

Column: 40001_2025_3098_MOESM6_ESM.docx-1-Gene_name
Genes (34): ACTC1 ACTG2 BIRC5 CD177 CDC20 CDC42EP5 CYP27A1 FOS FOSB KRT13 KRT14 KRT15 KRT17 KRT5 LCN2 LTF MSMB MT1G MYH11 NEFH OLFM4 PAGE4 PGM5 SCGB1A1 SLC14A1 SRD5A2 TGM4 TNS4 TOP2A TPX2 TRIM29 UBE2C VSIG2 WFDC2
